Paper: PMC11524831
Source: Rummagene, which extracts columns of genes from supplementary tables. Genes are given as human symbols even where the study used another organism, and not in the table's order.

Column: Table1.xls-TableS1-TableS1_Primers_used_in_this_study
Genes (9): ACAN CAT CCL3 COL2A1 GAPDH IRF7 MMP13 NLRP3 POLR2A

Column: Table1.xls-TableS3-Unnamed_7
Genes (432): ABI1 ACAP2 ACSL1 ACTB ACTG1 ACTR3 ADAR ADGRE5 ADM AKIRIN1 ALOX5 ALOX5AP ANKRD13D ANTXR2 ANXA1 ANXA2 AP5B1 APBB1IP APLP2 APOBEC3A ARF4 ARHGAP25 ARHGAP26 ARHGAP30 ARHGEF1 ARL5B ARL6IP1 ARL6IP5 ARPC5 ASAP1 ATF4 ATG2A ATG3 ATP5F1E ATP5MG B4GALT1 BHLHE40 BID BIN2 BLOC1S6 BNIP3L BPI BST1 BTG1 C1orf162 CAB39 CALM2 CASP4 CAT CBL CCL20 CCND3 CD164 CD177 CD44 CD46 CD55 CD63 CD74 CD83 CD93 CDC42EP3 CDKN1A CEACAM1 CEACAM3 CEBPB CEBPE CERT1 CFLAR CHI3L1 CIRSR CLEC2B CLEC4E CMTM6 CNN2 COL1A1 COL1A2 COL3A1 COL6A1 CORO1A CPD CPEB4 CPNE2 CPPED1 CREM CRISP3 CSF2RB CSNK1D CSRNP1 CTSB CTSS CXCL1 CXCL16 CXCR2 CXCR4 CYBA CYBB CYRIB DDIT3 DDX3Y DDX5 DDX60L DEFA3 DEGS1 DHCR7 DIAPH1 DNAJB1 DNAJC3 EGR1 EGR3 EHD1 EIF2AK2 EIF4A2 ELF1 ELL2 EMD ERGIC1 EVI2A EVI2B FAM107B FAM8A1 FCER1G FCGR2A FCGR3A FCGR3B FFAR2 FGD4 FGL2 FKBP5 FLNA FOLR3 FOS FOSL1 FRAT2 FRMD4B FTH1 FURIN FYB1 GABARAPL1 GBP1 GBP5 GGNBP2 GLA GLRX GLUL GNB2 GPR65 GPR84 GPSM3 GRINA HBA1 HBB HCAR2 HCK HCLS1 HELZ2 HIP1 HLA-C HLA-E HMGA1 HMGB2 HNRNPDL HNRNPF HSP90AA1 HSP90AB1 HSPA1A HSPA1B HSPA9 HSPD1 HSPH1 IDI1 IFI16 IFI44L IFI6 IFIH1 IFIT1 IFIT2 IFIT3 IFITM3 IFNGR1 IGSF6 IL17RA IL18RAP IL1R1 IL1R2 IL1RN IL6R ILF3 IRAK3 IRF7 IRS2 ISG15 IVNS1ABP JAML JDP2 JMJD1C JUND KLF6 LIMS1 LPCAT2 LRRC25 LRRC4 LRRFIP1 LST1 LY6E LYN LYST LYZ MACROH2A1 MAP2K1 MAP3K8 MAPKAPK2 MBP MCEMP1 MCL1 METRNL MGAM MGP MIDN MKNK2 MLF2 MMP9 MNDA MOB3A MSRB1 MT-ATP6 MT1G MT1X MT2A MX1 MXD1 MYADM MYL12A NABP1 NAGK NAMPT NAP1L1 NBN NCF2 NCF4 NCOA4 NDEL1 NDRG1 NDUFA1 NFE2 NIBAN1 NMI NPC2 NQO2 NR4A2 NR4A3 NSMAF NUCLEOLIN NUP214 OAZ2 OLFM4 OLR1 P2RY13 PAG1 PDLIM7 PECAM1 PER1 PFKFB3 PGLYRP1 PHACTR1 PHC2 PIK3AP1 PIK3CD PLAUR PLBD1 PLEK PLK3 PLSCR1 PLXNC1 PMAIP1 PNISR POLR2A POMP PPIA PPIF PPP1R10 PREX1 PRKDC PSAP PSMB4 PTAFR PTMA PTMS PTP4A1 PTPN12 PTPN6 PTPRC PTTG1IP PXN QPCT RAB10 RAB11B RAB11FIP1 RAF1 RBM39 RCSD1 RETN RFLNB RGL4 RGS19 RIPOR2 RNF13 RNF149 RNF19B RNF213 RNF24 RPL10A RPL11 RPL23 RPL27A RPL31 RPL32 RPL35A RPL37 RPL37A RPL38 RPL8 RPLP2 RPS12 RPS13 RPS14 RPS16 RPS17 RPS18 RPS20 RPS21 RPS24 RPS27A RPS28 RPS29 RPS5 RPS6 RPS8 RSAD2 RUBCNL S100A12 S100A9 S1PR4 SAMD9 SAMSN1 SARAF SAT1 SCAF11 SEC14L1 SEPHS2 SESN2 SFPQ SIRPA SKAP2 SKI SKIL SLA SLC11A1 SLC12A6 SLC25A37 SLC7A5 SMAP2 SMCHD1 SNX10 SOD2 SP100 SP110 SPARC SPG21 SPOPL SQSTM1 SRRM2 SRSF5 STAG2 STK17B STK38 STK4 STOM STXBP2 SYAP1 TACC1 TAGAP TAGLN2 TALDO1 TANK TCN1 TET2 TGFB1 TGIF1 TIMP1 TIMP2 TKT TM9SF2 TMCC3 TMEM123 TMEM154 TMEM71 TNFAIP6 TNFRSF10C TNFRSF1A TNFSF10 TNFSF13B TNFSF14 TNIP1 TOB1 TP53INP2 TPI1 TPM4 TRA2B TREM1 TRIB1 TRIM25 TSC22D3 TSPO TUBA1A TXNIP TXNRD1 VAMP2 VAPA VAV1 VEGFA VNN1 WIPF1 YME1L1 YWHAE ZC3H12A ZDHHC18 ZDHHC3 ZFP36L2 ZNF267 ZSWIM6 ZYX

Column: Table1.xls-TableS4-Unnamed_1
Genes (51): C3 C5 CD40LG CD70 EGF GDNF HGF IGF1 IL10 IL11 IL13 IL15 IL17A IL17B IL17C IL17D IL17F IL18 IL19 IL2 IL20 IL21 IL22 IL24 IL25 IL27 IL3 IL31 IL33 IL34 IL36RN IL4 IL5 IL6 IL7 IL9 KITLG LIF OSM TGFB1 TNFSF10 TNFSF11 TNFSF12 TNFSF13B TNFSF14 TNFSF15 TNFSF18 TNFSF8 TPO TSLP VEGFA

Column: Table1.xls-TableS7-Unnamed_1
Genes (80): ACTR3 ARHGEF1 ARL6IP1 ATG2A B4GALT1 BNIP3L CAT CD164 CD44 CD74 CD83 CNN2 COL3A1 CPNE2 CTSS CXCL1 DEGS1 EHD1 EIF2AK2 EIF4A2 FAM8A1 FKBP5 FLNA FOS FRMD4B HCAR2 HLA-E IFI16 IFITM3 IL6R IRF7 JDP2 LRRC25 LST1 MCL1 MIDN MKNK2 MOB3A MYL12A NQO2 NUP214 OLFM4 PER1 PLEK PLXNC1 PMAIP1 POLR2A PPIA PTPRC QPCT RNF24 RPL37 RPLP2 RPS14 RPS16 RPS18 RPS6 RSAD2 SMCHD1 SNX10 SOD2 SPARC SPG21 SYAP1 TACC1 TALDO1 TGIF1 TMEM154 TNFAIP6 TNFRSF10C TNFSF14 TNIP1 TXNRD1 VAPA VAV1 VEGFA VNN1 YME1L1 YWHAE ZNF267

Column: Table1.xls-TableS10-TableS10_The_co-expression_network_of_key_genes
Genes (23): ABL2 ACOX1 CAT DAO EHHADH ELOA ESR1 FOXO3 HAO1 HSD17B4 IFNB1 IRF7 IRF9 MYD88 POLR1A POLR2A POLR3A PSMB9 SOD2 SOD3 SRC TYSND1 XDH

Column: Table1.xls-TableS13-TableS13_The_result_of_RBP_network
Genes (60): ACIN1 ALYREF CELF2 CHTOP CSTF2T DDX21 DDX3X DDX54 DHX9 DICER1 EIF3A EIF4A1 ELAVL1 ELAVL3 EWSR1 FIP1L1 FMR1 FUS GEMIN5 HNRNPA1 HNRNPA2B1 HNRNPC HNRNPL HNRNPM HNRNPU IGF2BP1 IGF2BP2 IGF2BP3 LIN28B MBNL2 METTL1 METTL14 METTL3 NXF1 PCBP2 PTBP1 PUS10 QKI RBFOX2 RBMX RC3H1 RNPS1 RRBP1 SCAF4 SCAF8 SLBP SRSF1 SRSF2 SRSF9 SSB TARDBP U2AF1 U2AF2 UNK UPF1 YBX1 YTHDC1 YTHDF1 YTHDF2 YTHDF3

Column: Table1.xls-TableS14-TableS14_The_result_of_TF_network
Genes (18): ATF4 BRCA1 EGR3 ETV1 IRF3 KAT2B NFE2L2 NFKB1 PITX1 PPARD PPARG RELA SP1 SPIB STAT1 TF TNFAIP3 YY1
